Source: Rummagene, which extracts columns of genes from supplementary tables. Genes are given as human symbols even where the study used another organism, and not in the table's order.

Genes (1242): A1CF ABAT ABCB1 ABHD14A ACAA1 ACAA2 ACADM ACADSB ACAT1 ACMSD ACO1 ACOT13 ACOT7 ACSF2 ACSL3 ACSL4 ACSM2B ACTB ACTG1 ACVR1B ACY1 ACY3 ADAM10 ADAM9 ADGRF1 ADGRG1 ADGRL2 ADH1C ADH6 ADI1 AFAP1L2 AFF1 AFP AGMAT AGPAT2 AGR2 AGRN AGTRAP AGXT2 AHCY AHNAK AIF1L AK4 AKAP9 AKR1A1 AKR1B1 AKR1C3 AKR7A2 AKR7A3 ALB ALDH1B1 ALDH1L1 ALDH2 ALDH3A2 ALDH4A1 ALDH6A1 ALDH8A1 ALDOB ALG5 AMFR ANGPTL3 ANK2 ANXA1 ANXA11 ANXA2 ANXA3 ANXA5 AOX1 APH1A APLP2 APMAP APOC3 APOE APOM APP AQP2 AQP3 ARF4 ARF5 ARF6 ARGLU1 ARHGAP29 ARID1B ARL1 ARL4C ARL4D ARL6IP1 ARL6IP5 ARLN ARMCX2 ARSD ASAH1 ASAP2 ASH1L ASPDH ASPH ASS1 ATAD1 ATF6 ATOX1 ATP1A1 ATP1B1 ATP1B3 ATP2C1 ATP5F1D ATP5F1E ATP5MC3 ATP5ME ATP5MF ATP5MJ ATP5MK ATP5PF ATP6AP1 ATP6AP2 ATP6V0B ATP6V0E1 ATP8B1 ATRAID ATRX AVP AVPR2 B2M B3GAT3 B4GALT1 BACE2 BBLN BBOX1 BCAM BCAP29 BCAP31 BCL7C BCLAF1 BDH2 BEX3 BHMT BHMT2 BICC1 BIN1 BKGD BLNK BLOC1S1 BLTP1 BMPR1B BMPR2 BNIP3 BPHL BPTF BRI3 BSG BTG1 BTG2 BTG3 C12orf57 C19orf33 C1GALT1C1 C1orf56 C3 C3orf85 C5orf15 C6orf89 CA12 CA2 CADPS2 CALB1 CALM1 CALM2 CALML3 CALR CALU CANX CAPG CAPN1 CAPN2 CAPS CARMIL1 CAV2 CBX5 CCDC47 CCN1 CCND2 CCPG1 CD151 CD164 CD24 CD46 CD47 CD59 CD63 CD74 CD81 CD82 CD9 CD99 CDC42SE1 CDC50A CDC50B CDH1 CDH16 CDH6 CDK6 CDS1 CEBPD CELSR2 CERCAM CFDP1 CFI CHD3 CHD4 CHD9 CHDH CHGB CHID1 CHPF CIRBP CISD3 CKB CLCN3 CLCNKB CLDN3 CLDN4 CLDN7 CLDN8 CLEC11A CLIC1 CLIC4 CLN5 CLSTN1 CLU CMBL CMTM6 CNIH4 CNPY2 COBLL1 COL18A1 COL4A1 COL4A2 COL6A1 COL9A2 COMT COTL1 COX6A1 COX7C COX8A COXFA4 CPD CPE CPQ CPVL CRIM1 CRIP1 CRIP2 CRYAB CRYBG1 CRYL1 CRYM CST3 CTNNB1 CTSC CTSD CTSF CTSH CTSL CTSZ CTXN3 CUBN CUTA CXADR CXCL12 CXCL14 CXCL16 CYB5A CYB5R3 CYBA CYBRD1 CYFIP2 CYP17A1 CYP4A11 CYP4F3 CYS1 DAB2 DAD1 DAG1 DAO DCBLD2 DCDC2 DCXR DDC DDOST DDR1 DDRGK1 DDT DDX17 DDX5 DEFB1 DEGS2 DERL2 DGCR2 DHDH DHRS4 DHRS4L2 DHRS7 DMGDH DMKN DNAJC10 DNAJC12 DNAJC3 DNPH1 DPEP1 DPM3 DPP7 DPY19L4 DPYS DSG2 DSP DUSP1 DZIP3 EAF2 EBPL ECH1 ECHDC3 ECHS1 ECI2 EDNRB EEF1A1 EEF1E1 EEF2 EFCAB14 EFEMP1 EFEMP2 EGFR EGR1 EHHADH EI24 EIF5B ELF3 ELF5 ELOB EMC10 EMC3 EMC7 EMP3 EMX1 EMX2 ENO1 EPCAM EPRS1 ERBB2 ERC1 ERG28 ERGIC2 ERGIC3 ERLEC1 ERLIN2 ERMP1 ERP27 ERP29 ERP44 ESPN ESYT2 ETFA ETFB ETNK2 EYA3 F11R F2RL1 FABP1 FAH FAHD1 FAM107A FAM107B FAM151A FAM171A1 FAM234A FAM3B FAM3C FAT1 FBP1 FCGRT FGL2 FHL1 FHOD3 FIBIN FIS1 FKBP2 FKBP9 FLNA FLNB FMO1 FNBP1L FOLR1 FOS FOSL2 FRAS1 FTCD FTH1 FTL FUCA1 FUCA2 FUOM FXYD2 FXYD3 FXYD4 FXYD5 FYB2 FZD1 FZD4 FZD6 G0S2 G6PC3 GAA GABRA2 GADD45B GALK1 GALNT18 GALNT3 GAMT GANAB GAPDH GATA2 GATA3 GATM GBA3 GCC2 GCHFR GCNT4 GCSH GDA GDF15 GGACT GHITM GINM1 GIPC1 GIPC2 GK GLB1 GLDC GLG1 GLRX GLYAT GLYATL1 GMNN GNAS GNG11 GNPDA1 GNS GOLGB1 GOLIM4 GOLM2 GPAA1 GPBP1 GPC4 GPD1 GPR108 GPRC5B GPRC5C GPX3 GPX4 GRHPR GRN GSN GSTA1 GSTA2 GSTM3 GSTP1 H1-10 H3-3A H3-3B HAAO HACD1 HACD3 HADH HAGH HAO2 HEBP1 HECTD1 HES1 HEXA HEXB HGD HIBCH HIF1A HINT1 HIP1R HLA-A HLA-B HLA-C HLA-DMA HLA-DQB1 HLA-DRA HLA-DRB1 HLA-E HM13 HMGB1 HMGCS2 HMOX1 HNF4A HNRNPA3 HNRNPDL HNRNPH1 HNRNPH3 HNRNPU HOXB3 HOXB6 HOXB8 HOXD10 HOXD8 HOXD9 HPD HS6ST1 HSD11B2 HSD17B12 HSD17B14 HSP90B1 HSPA1A HSPA1B HSPA2 HSPA5 HSPD1 HSPE1 HSPG2 HUWE1 IARS2 ID1 ID3 ID4 IDH1 IDNK IDS IER2 IER3 IFI27 IFI27L2 IFI6 IFITM2 IFITM3 IFNAR1 IFNGR1 IGFBP2 IGFBP3 IGFBP6 IGFBP7 IGSF8 IL32 IL6ST IMPA2 INPP5J IQGAP1 IRF2BPL ISOC2 ITFG1 ITGA2 ITGAV ITGB1 ITGB8 ITM2B ITM2C IVNS1ABP JAG1 JAK1 JKAMP JUN JUNB JUND JUP KANSL1L KCNJ1 KCNJ16 KCNQ1 KCTD12 KDELR1 KDELR2 KHK KIAA0319L KIAA1191 KIDINS220 KIF5B KITLG KMT2E KRT18 KRT19 KRT7 KRTCAP2 KTN1 L1CAM LACTB2 LAMA5 LAMB1 LAMB2 LAMC1 LAMP1 LAMP2 LAMTOR5 LAPTM4A LAPTM4B LBR LCN12 LDHB LEPROT LEPROTL1 LGALS1 LGALS2 LGALS3 LGALS3BP LGR4 LHX1 LIMA1 LIMCH1 LMAN1 LMAN2 LMBRD1 LMF2 LMO7 LNPEP LPCAT2 LRP10 LRP2 LRPAP1 LRRFIP1 LSR LTBP3 LUC7L3 LY6E M6PR MACC1 MACF1 MACROD1 MAF MAGED2 MAGT1 MAL MAL2 MAN1A1 MAN2A1 MANF MAOA MAOB MAP3K1 MAP3K21 MAP4 MARCKS MATN2 MBOAT2 MBOAT7 MBTPS1 MCCD1 MCFD2 MDK MDM4 MECOM MESD MET METAP2 METRNL MFF MGP MGST3 MINDY2 MIOX MLEC MME MMP7 MNS1 MOB1B MPPED2 MPZL1 MPZL2 MRLN MRPL33 MRPL41 MSI2 MSMO1 MSRA MSRB1 MT-ATP6 MT-ATP8 MT-ND3 MT-ND4 MT-ND4L MT-ND5 MT1E MT1F MT1G MT1H MT1X MT2A MTDH MTMR10 MTR MTURN MUC1 MUC15 MXRA5 MXRA7 MYDGF MYH10 MYH9 MYO10 MYO1B N4BP2L2 NAP1L1 NBL1 NCOR1 NCSTN NDFIP1 NDRG1 NDUFB1 NDUFB11 NDUFC1 NDUFC2 NECTIN2 NENF NEU1 NFAT5 NFE2L1 NFE2L2 NHERF1 NHLRC4 NICOL1 NIPAL1 NIPSNAP2 NIT2 NME3 NOTCH3 NOX4 NPC2 NPDC1 NPL NPNT NPR3 NPTN NQO2 NRCAM NTN4 NUCB1 NUCB2 NUCKS1 NUDT4 NUPR2 OAZ1 OBSL1 OCIAD1 OCLN ORMDL1 ORMDL2 OS9 OSTC P4HB P4HTM PAH PAM PAPPA PAPSS1 PAX2 PAX8 PBLD PBXIP1 PCBP2 PCK1 PCK2 PCM1 PCMT1 PCSK1N PDE1A PDE4D PDIA3 PDIA4 PDIA6 PDLIM2 PDZK1 PDZK1IP1 PEBP1 PEPD PERP PET100 PFKFB3 PGAP1 PGRMC1 PHACTR1 PHF3 PHYH PIEZO1 PIGK PIGP PIGQ PIGR PIGS PIGT PIK3C2G PIK3IP1 PIPOX PKD2 PKHD1 PKIA PKLR PKM PKN2 PLAAT3 PLBD1 PLD3 PLEC PLG PLIN2 PLLP PLOD2 PLP2 PLPP3 PLPP5 PLS3 PLSCR1 PLXNB1 PLXNB2 PNISR PNKD PNRC1 POGZ POLR2L PON2 POU3F3 PPFIBP1 PPIB PPIC PPP1CB PPP1R16A PPP1R9A PPP2R3A PPT1 PRAP1 PRCP PRDX1 PRDX3 PRDX4 PRELID1 PREPL PRKAG2 PRKCSH PRKDC PRLR PRODH2 PROM1 PROM2 PRPS2 PRR35 PRRC2B PRRC2C PRSS23 PRSS8 PSAP PSAT1 PSENEN PTBP3 PTGER1 PTGER3 PTGFR PTH1R PTMA PTMS PTP4A2 PTPN13 PTPRA PTPRF PTTG1IP PVALB PXMP2 QDPR QPRT QSOX1 RAB11FIP3 RAB13 RAB25 RAB3GAP1 RABAC1 RALBP1 RARRES2 RASL11A RASL11B RASSF7 RBM39 RBP4 RBP5 RBPMS RCN1 RCN2 RDH10 RDH11 REEP5 RENBP RER1 RETREG1 RHBG RHCG RHOBTB3 RIDA RNASET2 RNF13 RNF144B RNF149 RNF152 RNF167 ROCK2 RPL27A RPN1 RPN2 RPS27L RPS29 RPS3 RRBP1 RSRP1 RTN3 RTN4 S100A10 S100A11 S100A13 S100A14 S100A2 S100A4 S100A6 SAMD11 SAR1A SARAF SAT2 SBSPON SCAF11 SCAMP1 SCAMP2 SCAMP4 SCARB2 SCCPDH SCIN SCN2A SCNN1A SCNN1B SCNN1G SCP2 SCPEP1 SDC2 SDC4 SDF2 SDF4 SEC11A SEC11C SEC61A1 SEC62 SEC63 SEL1L SELENOF SELENOM SELENON SELENOP SELENOS SELENOT SEMA3F SEMA4D SEPHS2 SERINC1 SERINC2 SERINC3 SERPINE2 SERPING1 SEZ6L2 SF1 SF3B1 SFPQ SFT2D1 SFXN2 SGCE SGMS1 SGPP1 SH3GLB2 SH3YL1 SHISA5 SHMT1 SIL1 SLC11A2 SLC13A1 SLC13A3 SLC16A7 SLC16A9 SLC22A12 SLC22A17 SLC22A6 SLC22A8 SLC25A10 SLC25A29 SLC25A5 SLC26A7 SLC29A1 SLC34A1 SLC35F5 SLC38A1 SLC38A2 SLC39A1 SLC39A10 SLC39A13 SLC39A6 SLC3A1 SLC44A1 SLC44A2 SLC44A3 SLC48A1 SLC52A3 SLC5A12 SLC5A3 SLC66A3 SLC6A13 SLC6A19 SLC75A1 SLC7A7 SLC7A8 SLC8A1 SLC9A2 SLC9A4 SLPI SMARCA2 SMIM1 SMIM22 SMIM32 SMIM5 SNRPN SNX14 SNX18 SOD1 SOD3 SON SORD SORL1 SORT1 SOX4 SPARC SPCS1 SPCS2 SPCS3 SPINT1 SPINT2 SPIRE1 SPON2 SPP1 SPPL2A SPPL3 SPTAN1 SPTBN1 SPTBN2 SPTLC1 SPTLC2 SREBF2 SRGAP3 SRI SRPRA SRRM1 SRRM2 SRSF5 SRSF7 SSBP4 SSR1 SSR2 SSR4 ST13 ST14 ST6GAL1 STAT1 STC1 STIM2 STT3B SUCLG1 SUGCT SUMF2 SYK SYNE1 SYNE2 SYNGR1 SYNGR2 SYNJ2BP SYPL1 SYTL2 TACSTD2 TAGLN2 TAPBP TBC1D9 TBX2 TCEAL9 TDP2 TECR TES TEX264 TFAP2A TFCP2L1 TFEC TFPI TFPI2 TGOLN2 THBS1 THSD7A TIMP1 TIMP2 TIMP3 TINAGL1 TKFC TLE5 TM2D1 TM2D3 TM7SF2 TM9SF2 TM9SF3 TMBIM1 TMBIM4 TMBIM6 TMC4 TMCO1 TMED1 TMED10 TMED2 TMED3 TMED4 TMED5 TMED7 TMED9 TMEM109 TMEM123 TMEM147 TMEM14C TMEM165 TMEM174 TMEM176A TMEM176B TMEM178A TMEM179B TMEM205 TMEM208 TMEM213 TMEM238 TMEM245 TMEM248 TMEM256 TMEM258 TMEM259 TMEM43 TMEM45B TMEM50A TMEM50B TMEM51 TMEM52B TMEM59 TMEM72 TMEM80 TMEM87A TMEM9 TMEM98 TMEM9B TMPRSS2 TMSB10 TMSB4X TMTC2 TMX1 TMX4 TNFRSF12A TNFRSF1A TNFSF10 TNRC6B TOP2B TOP6BL TOX3 TP53I13 TPI1 TPM4 TPMT TPR TPT1 TRAM1 TRIM2 TRIOBP TRPM3 TSC22D1 TSPAN1 TSPAN15 TSPAN3 TSPAN31 TSPAN4 TSPAN6 TSPO TST TTC3 TTC36 TTC38 TUBA1A TUBA1B TUBB TUSC3 TWSG1 TXN TXNDC12 TXNDC15 TXNDC17 TXNIP UBAC2 UBXN4 UCHL1 UCP2 UGCG UGT2B7 UNC50 UPB1 UQCRQ USP11 UTRN UXS1 VASN VCAM1 VCAN VCL VIM VKORC1 VPS13C VPS35 VWA1 WASF2 WDR83OS WFDC2 WLS WNK1 WSB1 WTAP XBP1 XPNPEP2 XRCC5 YIPF3 YIPF6 YTHDC1 YWHAH ZBTB20 ZC3H13 ZDHHC12 ZDHHC2 ZDHHC3 ZFHX3 ZFP36 ZFP36L1 ZFTRAF1 ZFYVE16 ZMPSTE24 ZNF44 ZNF638 ZNHIT1 ZRANB2
Column: 41467_2026_68973_MOESM4_ESM.xlsx-Figure_5e-Gene

Paper: PMC12993053
